Source: Rummagene, which extracts columns of genes from supplementary tables. Genes are given as human symbols even where the study used another organism, and not in the table's order.

Genes (8): TSC22D3 MYADM LMNA TIPARP CEBPA CRIP1 F12 TPPP3
Column: v1.xml-Table_1-Gene; v1.xml-Table_2-Gene

Paper: PMC5997260
